Paper: PMC8510272
Gene lists read by software from the paper's tables and supplementary files (Rummagene). Names were converted to human gene symbols, whatever the organism studied; row order is not kept.

Column: molecules-26-05847.nxml--Target
Caption: the US Food and Drug Administration (FDA) for clinical use, see Figure 2A and **Table 1**  FDA approved ADCs currently on the marketCD33CD30HER2CD22CD79bNectin4TROP2BCMACD19Tissue Factor
Genes (7): CD19, CD22, CD33, ERBB2, TACSTD2, TNFRSF17, TNFRSF8
